Source: Rummagene, which extracts columns of genes from supplementary tables. Genes are given as human symbols even where the study used another organism, and not in the table's order.

Genes (73): ACE, ACHE, ACP1, ADA, ADRA2B, AGT, AGTR1, AHR, ANGPT2, ANXA5, APOB, APOE, ARNT, CCR5, CD14, CPB2, CTLA4, CX3CR1, CYP17A1, CYP19A1, CYP1A1, CYP1A2, CYP1B1, CYP2D6, F12, F13A1, F2, F5, FGB, GSTM1, GSTP1, GSTT1, HLA-C, HLA-DPB1, HLA-E, HLA-G, HMOX1, IDO1, IFNG, IL10, IL12B, IL18, IL1B, IL1R1, IL1RN, IL21, IL4, IL6, ITGA2, ITGB3, JAK2, KDR, MBL2, MMP9, MTHFD1, MTHFR, NAT2, NOS3, PAPPA, PGM1, PROCR, PROZ, SELP, SERPINA10, SERPINE1, STAT3, SYCP3, TGFB1, TNF, TNFRSF1A, TP53, TPH1, VEGFA
Column: fgene-03-00034.nxml--Gene_name
Caption: placenta, e.g., placental hormones as hCG, placental growth hormone and lactogen (Mannik et al., 20**1**)  Genes targeted to genetic association studies in relation to RM riskINFLAMMATIONIFNGIL1BIL1RNIL1R1IL4IL6IL10IL12BIL18IL21TNFαTNFβTNFR1THROMBOSIS AND CARDIOVASCULAR SYSTEMACEACHEAGTANXA5APOBAPOEAT1REPCRF2F5FGBF12F13AGPIaGPIIIaHMOX1JAK2MTHFD1MTHFRPAI-1PZSELPTAFITGFB1TMTSERVEGFZPIDETOXIFICATION SYSTEMAHRARNTCYP1A1CYP1A2CYP1B1CYP2D6GSTM1GSTP1GSTT1NAT2CHROMOSOMAL SEGREGATIONSYCP3IMMUNE RESPONSECCR5CTLA4CX3CR1HLA-A, BHLA-CHLA-EHLA-GHLA-DPB1HLA-DQA1, HLA-DQB1HLA-DR′INDOKIRMBLHORMONAL REGULATIONAR (and XCI)dhCG beta (CGB5/8)CYP17A1CYP19A1PROGINS, ESR1/2PLACENTAL FUNCTIONACP1ADAADRA2BANGPT2CD14EG-VEGF, PKR1, PKR2H19IGF-2KDRMCPMMP9NOS3P53PAPPAPGM1STAT3TPH1MITOCHONDRIAL FUNCTIONMutational burden

Paper: PMC3306920
